Paper: PMC12713077
Source: Rummagene, which extracts columns of genes from supplementary tables. Genes are given as human symbols even where the study used another organism, and not in the table's order.

Column: ADVS-12-e14008-s008.docx-0-Gene_name
Genes (9): GAPDH, ACTA2, SMAD3, COL11A1, THY1, FAP, SP1, MMP11, POSTN
